Paper: PMC7064220
Source: Rummagene, which extracts columns of genes from supplementary tables. Genes are given as human symbols even where the study used another organism, and not in the table's order.

Column: pone.0229864.s001.xlsx-Genes_expression_level-Gene_Symbol
Caption: of FAs as well as mediating the cellular signaling. Additional details are provided in **S1 Table**  The expression level analysis of 61 lipogenic genes between CRC tumors and matched adjacent normal tissues in the training set (n = 257).(XLSX)  Click here for additional data file
Genes (60): FADS6 ECHS1 ACACA ACOX3 NAMPT FASN SLC10A2 SLC25A20 HMGCL ABCA1 ST14 NID1 PPARD ACSL6 MGAT1 ADIPOQ SLCO1B1 ACSL1 MGLL FAR1 ACSS2 PLIN1 SCP2 MBOAT2 ACADM ABCG5 AGPAT2 HSD17B4 CFI SCD SLC2A4 ACSL4 LIPH AGPS FADS2 PPA1 FADS3 PPARGC1A LIPG MC4R PPARG ABCB11 MBOAT1 ACSL5 ACOT8 SLCO1A2 AGPAT4 ACAT1 ACSL3 AGPAT3 AMACR ACLY NID2 MC3R ACSM4 ACOX2 SPINT1 HMGCS2 CYP7A1 AGPAT5

Column: pone.0229864.s001.xlsx-Genes_expression_level-Gene_ID
Genes (61): SLC25A20 MGLL NID1 PPA1 ACSL3 ABCG5 FADS2 ST14 ACLY NID2 ACADM CYP7A1 CFI SCP2 PPARG ACSL4 AGPAT3 HSD17B4 SCD5 ACAT1 ACSM4 MC4R SCD PPARGC1A SPINT1 MGAT1 ACSS2 ADIPOQ LIPG ABCB11 FADS6 ECHS1 AGPAT2 PPARD HMGCL SLC10A2 PLIN1 FASN MBOAT2 AGPAT5 AGPAT4 SLCO1A2 AGPS ACOX3 FAR1 ACSL1 AMACR LIPH MBOAT1 ABCA1 ACSL6 MC3R ACOT8 HMGCS2 FADS3 ACOX2 ACSL5 ACACA NAMPT SLCO1B1 SLC2A4
